Paper: PMC3217937 (part 12 of 20)
Source: Rummagene, which extracts columns of genes from supplementary tables. Genes are given as human symbols even where the study used another organism, and not in the table's order.

Column: 1756-0500-4-471-S5.XLS-sourceBatch660110-Hypopharyngeal_cancer_early_stage_vs_normal_Cromer_A_et_al
Caption: In the total of 7**5**  Additional file 5Table S4. 72 differentially expressed gene sets  Click here for file
Genes (1642): AADAC AAK1 AATF ABAT ABCA8 ABCC1 ABCD3 ABCF1 ABCF3 ABLIM1 ABLIM3 ABR ACAA1 ACADM ACADSB ACADVL ACAN ACIN1 ACKR1 ACOT7 ACOX1 ACP3 ACSL3 ACTL6A ACTN1 ADA ADAM17 ADAM19 ADAM20 ADAM23 ADAM8 ADAMDEC1 ADAMTS2 ADCY3 ADD1 ADGRB2 ADGRE2 ADGRG6 ADH1A ADH1B ADH1C ADH7 ADIPOQ ADNP2 ADO ADORA2B ADRM1 AEBP1 AGA AGFG2 AGL AGO2 AGRN AHCYL1 AHNAK AHSA1 AIM2 AKAP11 AKR1A1 AKR1B1 AKR7A2 AKT1 AKT2 ALDH1A3 ALDH2 ALDH3A1 ALDH3A2 ALDH3B2 ALDH4A1 ALDH5A1 ALDH6A1 ALDH7A1 ALDH9A1 ALDOC ALG3 ALOX5 ALX3 AMIGO2 AMOT AMOTL2 AMPD2 ANG ANGPTL2 ANK3 ANKMY2 ANKS1A ANXA1 ANXA11 ANXA13 ANXA4 ANXA5 ANXA9 AOX1 AP2M1 AP2S1 AP3B1 APC2 APOBEC3B APOBEC3C APOC1 APOD APOM APPBP2 AQP3 AQP5 AQP9 ARF3 ARF4 ARHGAP1 ARHGAP35 ARL6IP5 ARPC1A ARPC3 ARPC4 ARSB ARTN ARVCF ASAH1 ASCC2 ASMTL ATMIN ATOSB ATP10B ATP13A3 ATP1A2 ATP1B1 ATP2A2 ATP2C2 ATP5F1A ATP5F1C ATP5ME ATP5PD ATP5PF ATP5PO ATP6V1H ATP8A1 ATP9B ATRX ATXN3 ATXN7L3B AURKA AURKB AXIN1 B3GALT4 B4GALT2 BAG1 BAIAP3 BAK1 BANF1 BARX2 BBC3 BBS9 BCAP29 BCAS1 BCKDHA BCL11A BCL2 BCL2A1 BCL7A BCLAF1 BCR BDKRB1 BDNF BET1 BEX4 BGN BIRC3 BIRC5 BLNK BLOC1S1 BLVRA BLVRB BMAL1 BMP1 BMP4 BMP6 BNC1 BRD8 BRF1 BRMS1 BSG BST2 BTD BTF3 BTG2 BTG3 BYSL C3AR1 C4BPB CABP1 CACNA1D CACNA1H CACNB2 CACNG1 CAD CALB1 CALCOCO2 CAMK2G CAMTA1 CAPN1 CAPN2 CAPN3 CAPN5 CAPNS1 CAPZA1 CARD10 CARTPT CASK CASP5 CASP9 CAST CAV1 CAVIN1 CBLB CBR1 CBR4 CBX7 CCDC6 CCDC69 CCDC85B CCDC86 CCL11 CCL3 CCL4 CCNA2 CCNF CCNG2 CCR2 CCSER2 CCT3 CCT5 CCT7 CD101 CD164 CD1C CD1E CD24 CD28 CD302 CD3E CD46 CD59 CD9 CD99 CDC20 CDC25B CDC42 CDC42EP4 CDC45 CDC6 CDH18 CDH8 CDIPT CDK12 CDK14 CDK2AP2 CDK4 CDK5 CDK7 CDKN1A CDKN3 CDSN CEACAM1 CEACAM5 CEACAM6 CEBPB CEL CEMIP CENPA CENPB CEP170B CES1 CFD CFH CFHR2 CFL1 CGGBP1 CH25H CHAD CHEK2 CHN1 CHRDL1 CHRNA3 CHRNB1 CHST2 CHST3 CHSY1 CILP CIRBP CITED2 CKS1B CLDN10 CLDN7 CLDN8 CLEC11A CLEC3B CLIC4 CLINT1 CLK1 CLOCK CLPTM1 CLSTN1 CLTA CLU CMA1 CNGB1 CNN3 CNOT1 CNOT3 COA1 COBL COBLL1 COG5 COL10A1 COL11A1 COL14A1 COL16A1 COL1A1 COL1A2 COL3A1 COL4A1 COL4A2 COL4A6 COL5A2 COL6A1 COL6A2 COL6A3 COL7A1 COL8A1 COMP COPB1 COX5A COX5B COX7A1 COX7B COX7C CPE CPEB3 CPNE3 CPVL CRAT CREB3 CREB5 CREBZF CRHR1 CRIP1 CRIP2 CRISP3 CRKL CRLF3 CRYAB CRYBG3 CRYGD CRYM CSF2 CSF3R CSK CSN3 CSNK1E CSNK1G2 CSPG4 CST3 CSTA CSTB CSTF2 CTDSPL CTNNA1 CTNND1 CTSG CTSL CTSO CTSV CXCL1 CXCL11 CXCL12 CXCL13 CXCL3 CXCL8 CXCL9 CXCR1 CXCR2 CXCR5 CYB561D2 CYB5A CYB5R1 CYC1 CYP11A1 CYP1A1 CYP24A1 CYP27B1 CYP2C18 CYP2E1 CYP2J2 CYP3A5 DAPK3 DAXX DAZAP2 DBF4 DBI DBN1 DBP DCBLD2 DCLK1 DCT DCUN1D4 DDB1 DDIT4 DDOST DDR1 DDT DDX11 DDX3Y DECR1 DELE1 DESI2 DGKA DHRS1 DHRS12 DHRS2 DHX29 DIAPH1 DIAPH2 DICER1 DIO2 DKC1 DLG3 DMD DNAJB1 DNAJB12 DNAJC16 DNASE1L1 DOK2 DOP1B DPF1 DPT DRAP1 DSG2 DSTN DUSP14 DUSP5 DUSP9 DVL3 DYNC2LI1 DYNLT3 DYRK3 E2F1 ECHS1 ECM1 EDDM3A EDN3 EDRF1 EEF1B2 EFNA1 EFNB1 EFNB2 EFS EHHADH EIF3A EIF3F EIF3K EIF3M EIF4EBP2 EIF4G1 EIF5A ELF4 ELOVL6 EMILIN1 EMP1 EMX2 ENDOG ENDOU ENPEP ENTREP1 ENTREP3 EPB41 EPB41L2 EPB41L3 EPHA1 EPHA2 EPHB2 EPHB4 EPHB6 EPHX1 EPHX2 EPS15 EPS8 ERBB2 ERBB3 ERCC2 ERCC5 ERF ESD ESPL1 ESYT1 ETF1 ETV5 EVPL EVX1 EXPH5 EXT1 EXT2 EYA2 EYA3 F10 F13A1 F2 FADD FADS1 FADS2 FAM114A1 FAM131A FAM171A1 FAM193A FAM3C FAM89B FANCC FANCI FAP FARP1 FARSA FAS FAT1 FBLN1 FBXO46 FBXO9 FBXW11 FCER1A FCGR2A FCMR FCN2 FCN3 FDXR FEN1 FEZ1 FGF12 FGF18 FGF4 FGFR2 FGFR3 FGFR4 FHIT FHL1 FKBP9 FLG FLNA FLOT2 FMR1 FN1 FNDC3A FOLH1 FOXA1 FOXC2 FOXD1 FOXJ3 FOXM1 FOXO4 FPR2 FRAT2 FRMD4B FRY FRZB FSCN1 FST FSTL3 FTL FUCA1 FUS FUT2 FUT3 FUT6 FXYD1 G0S2 GABARAPL2 GABRA2 GABRP GABRR2 GADD45G GAK GALNS GATA3 GATAD1 GATD3 GATM GBE1 GBP1 GCHFR GCM1 GDF10 GDI1 GFER GFPT2 GGA2 GH2 GIPC1 GJA1 GJB3 GJC2 GLG1 GLI1 GLRA3 GLS GMDS GMPS GNA11 GNB2 GNE GNGT1 GNL1 GNLY GOLGA8A GORASP1 GPATCH8 GPC1 GPD1L GPI GPT GPX1 GPX3 GRHPR GSDME GSK3A GSN GSTA4 GTF2B GTF2H4 GTF3A GTSE1 GULP1 GUSB GYPC GZMH GZMM H1-10 H2BC11 H2BC12 H2BC13 H2BC14 H2BC15 HACL2 HADHB HAX1 HBP1 HCN4 HDGF HEBP2 HES1 HHLA1 HIPK1 HIRIP3 HK3 HLA-A HLA-DQB1 HLA-F HLA-G HLF HLX HNRNPH3 HOMER3 HOPX HOXB7 HOXD13 HOXD9 HPCAL1 HPGD HS2ST1 HS3ST1 HSD17B10 HSD17B4 HSF1 HSP90AB1 HSPA6 HSPG2 HTR2A HTRA1 HYAL1 HYOU1 IBTK ICOSLG ID4 IDH1 IDH3B IDI1 IFFO1 IFI27 IFI30 IFI35 IFNA10 IFNA6 IGBP1 IGF1 IGF1R IGF2BP3 IGFBP1 IGFBP3 IGFBP5 IK IL10RB IL11 IL12RB2 IL16 IL18 IL1B IL1RAP IL1RN IL24 IL3RA IL6 IL6ST ILF3 ILRUN IMPDH2 INPP1 INPP4A INSR INTS10 IQCK IRAG2 IRAK1 IRAK3 IRF3 IRF4 IRF5 IRF8 IRS2 ISG15 ITGA1 ITGA3 ITGA6 ITGAV ITGB1 ITGB1BP1 ITGB4 ITM2B ITPR2 ITPR3 ITSN2 JAG2 JAK3 KANK1 KATNA1 KATNB1 KBTBD11 KCNJ5 KCNK2 KCNMA1 KCNS3 KDELR1 KDM5D KIAA0232 KIF13B KIF14 KIF23 KIF2C KIF3B KIF5C KIFBP KIFC1 KLF10 KLF12 KLF7 KLHL9 KLK3 KPNA2 KRT13 KRT14 KRT15 KRT16 KRT17 KRT31 KRT4 KRT5 KRT6A KRT7 KYAT3 L3MBTL1 LAGE3 LAMA3 LAMB3 LAMC1 LAMC2 LAMP2 LANCL1 LAPTM4B LCK LDLRAD4 LEPROT LGALS1 LGALS3 LGALS8 LGALS9 LHCGR LIN37 LLGL2 LMAN2 LMNB2 LMO2 LMO4 LMX1B LOX LOXL1 LOXL2 LPCAT1 LPIN1 LPP LRP1 LRP10 LRRC15 LRRTM2 LSM3 LSM4 LSM7 LSR LTA4H LTBP1 LTC4S LTK LTN1 LUM LY6E LYPD3 LYRM1 LYRM9 LYZ MACROH2A1 MAD2L1 MAEA MAGEA10 MAGEA4 MAGEB2 MAL MAMLD1 MAN1A2 MAN1C1 MAOA MAP2K4 MAP3K10 MAP3K11 MAP3K13 MAPK3 MAPK8IP1 MAPKAPK2 MAPKAPK3 MARF1 MATK MAU2 MBOAT7 MBTPS1 MC5R MCFD2 MCM2 MCM4 MCM5 MCM7 MDFI ME3 MED24 MEGF9 MELK MEN1 MEOX2 MEST MFAP2 MFAP4 MFNG MGLL MGMT MGST2 MGST3 MIA MIA2 MIA3 MICA MICAL2 MICAL3 MICB MID1 MID2 MINPP1 MIOS MISP MLANA MLH1 MMP1 MMP10 MMP11 MMP12 MMP2 MMP25 MMP3 MMP9 MMRN1 MMUT MOB4 MOG MORC2 MPHOSPH10 MPRIP MPST MRPL23 MRPL28 MRPS12 MRPS14 MSC MSN MTA1 MTCL1 MTERF4 MTHFD2 MTMR11 MTMR6 MUC1 MUC4 MUC5AC MXD1 MYBL2 MYD88 MYH10 MYH11 MYH9 MYO10 MYO1B MYO1C MYO5A MYO9B MYOC MZF1 N4BP2L1 N4BP3 NAB1 NACA NAGA NARS1 NBEAL2 NBR1 NCAPD2 NCLN NCOA4 NCOR2 NDEL1 NDN NDRG1 NDRG2 NDST1 NDUFA5 NDUFAF3 NDUFB1 NDUFB8 NDUFS1 NDUFS2 NDUFS4 NDUFS7 NDUFV2 NEBL NECAB2 NELL2 NFATC4 NFIL3 NFKB1 NFKB2 NFKBIA NFKBIB NFYA NFYB NFYC NGFR NHERF1 NHLH2 NHP2 NID1 NID2 NMB NME1 NMT2 NMU NNMT NOC2L NOP2 NPEPPS NPHS1 NPTX2 NPTXR NPY2R NR1H3 NR2C1 NR2F2 NR3C2 NRCAM NREP NRG1 NRL NSA2 NSF NT5C2 NTRK2 NTRK3 NTS NUCB2 NUDT3 NUMA1 NUP155 NUP214 NUP62 NUTF2 OARD1 OAT OCLN ODF2 OGG1 OGT OLFML2B ORC1 OSBPL2 OTULINL OXCT1 OXSR1 P4HA1 P4HB PABPC1 PABPN1 PACRG PALLD PANX1 PARD3 PARG PARN PARP1 PARP2 PARP4 PARVB PAX9 PBX1 PCBD1 PCCA PCF11 PCGF1 PCYT1A PCYT1B PDAP1 PDCD1 PDE1C PDE6D PDGFA PDHB PDHX PDIA2 PDIA6 PDLIM5 PDLIM7 PDPN PDZD2 PEA15 PEBP1 PECAM1 PES1 PEX10 PEX11B PFN1 PFN2 PGD PGF PGM1 PHC2 PHF2 PHLDA2 PHTF2 PIEZO1 PIK3C2B PIK3CD PIKFYVE PIM1 PITPNM1 PITX1 PITX2 PJA2 PKIA PKM PKMYT1 PLA2G15 PLA2G2A PLAGL1 PLAU PLAUR PLCD1 PLCL2 PLD3 PLEC PLEKHA6 PLEKHB1 PLEKHG3 PLEKHM1 PLIN3 PLK1 PLLP PLOD1 PLOD2 PLOD3 PNISR POLA2 POLR2F POLR2G POLR2H POLR3C POM121L2 PON2 POP7 POSTN POU6F1 PPFIA1 PPIB PPIC PPIE PPIF PPIL2 PPIL6 PPL PPM1F PPM1G PPOX PPP1R3C PPP1R7 PPP2CA PPP2CB PPP2R1B PPP2R2A PPWD1 PRCP PRDX1 PRDX2 PRDX6 PREP PREPL PRIM2 PRKAR1A PRKCD PRKCE PRKCSH PRKD2 PRKN PRMT1 PROCR PRODH2 PRORP PROS1 PRPF31 PRPSAP1 PRSS3 PRUNE1 PSCA PSIP1 PSMA6 PSMB2 PSMB3 PSMB5 PSMB9 PSMC3 PSMC4 PSMD11 PSMD2 PSMD9 PTAFR PTCH1 PTDSS1 PTGDS PTGER1 PTGIS PTGS2 PTHLH PTK6 PTK7 PTN PTP4A1 PTPA PTPN12 PTPN14 PTPN18 PTPN3 PTPRA PTPRB PTPRD PTPRE PTPRJ PTPRK PTPRN PTPRN2 PTTG1IP PTX3 PUF60 PURA PXDN PYGM PYROXD1 PYY RAB11A RAB27A RAB2A RAB5A RABGAP1L RABGGTA RAD23A RAD50 RAD51C RAD54L RAD54L2 RAF1 RALA RAMP2 RAP1A RAPGEF4 RARA RARG RARRES2 RASA1 RASGRF1 RBBP5 RBBP8 RBL2 RBM3 RBM38 RBM5 RBP1 RBPJ RBPMS RCAN1 RCAN2 REEP5 RELA RELB REPS2 RER1 RFC4 RFC5 RGL1 RGS20 RGS3 RHCE RHO RHOA RHOC RIF1 RMND5B RNASE3 RNASE4 RNF103 RNF8 RNH1 RNPS1 RPL10A RPL13 RPL14 RPL15 RPL17 RPL18 RPL21 RPL27A RPL3 RPL31 RPL32 RPL34 RPL5 RPL9 RPN1 RPS13 RPS14 RPS23 RPS3A RPS4Y1 RPS6 RPS6KB1 RRAGA RRAGD RRM2 RSAD2 RSL1D1 RSRP1 RUNX3 RUVBL1 RUVBL2 RYBP S100A3 S100A9 S100P SACM1L SAG SAP18 SART1 SASH1 SC5D SCEL SCG5 SCGB2A1 SCHIP1 SCN2A SCNN1A SCNN1B SCNN1G SCP2 SCRN1 SDHB SDHD SEC13 SEC22B SEC24D SEC31A SECISBP2L SELENBP1 SELP SEMA4F SENP3 SERBP1 SERPINB1 SERPINB3 SERPINB7 SERPINE1 SERPINH1 SFPQ SFRP1 SGCG SGSM2 SGSM3 SH2B2 SH2B3 SH3BP5 SH3GL1 SH3GL3 SH3GLB1 SHC1 SHMT1 SHMT2 SHOC2 SHOX2 SI SIAH2 SIK1 SIVA1 SKIC3 SKIL SKP1 SKP2 SLC11A2 SLC16A1 SLC16A6 SLC18A3 SLC1A4 SLC1A5 SLC20A1 SLC22A5 SLC24A5 SLC25A1 SLC25A17 SLC25A3 SLC25A36 SLC25A4 SLC25A6 SLC28A1 SLC2A3 SLC35A1 SLC35A2 SLC35A3 SLC35D2 SLC37A4 SLC39A14 SLC49A3 SLC4A2 SLC4A3 SLC5A3 SLC67A1 SLC6A15 SLC6A3 SLC6A4 SLC6A8 SLITRK5 SLURP1 SMAD2 SMAGP SMARCA2 SMARCA4 SMARCD3 SMC2 SMG5 SMOX SMPD2 SMPDL3A SMS SMTN SNAPC1 SNCB SNED1 SNRPC SNX2 SNX3 SNX4 SOCS1 SOD3 SON SORBS2 SOX4 SPARC SPARCL1 SPART SPG11 SPINK5 SPINT1 SPOCK1 SPP1 SPRY1 SPTB SREBF2 SRP19 SRP9 SRPK2 SRPX SRSF5 SRSF6 SSBP1 SSBP2 SSRP1 ST3GAL1 ST3GAL4 STARD5 STAT1 STAT4 STAU2 STC1 STIM1 STIP1 STK17A STK24 STK39 STMN1 STMN2 STX2 STX7 SV2C SYNGR1 SYNGR3 SYNPO SYT2 TACSTD2 TAF6 TAGLN2 TALDO1 TAP1 TAPBP TARBP2 TARS1 TAX1BP1 TBC1D31 TBC1D5 TBC1D8 TBCA TBCB TBX1 TCF3 TCOF1 TDO2 TEAD4 TECR TENM1 TESK2 TF TFF3 TFPI TFR2 TFRC TGFB1 TGFB1I1 TGFBI TGFBR2 TGIF1 TGIF2 TGM1 TGM2 TGM3 THBS2 THOC1 THY1 TIMM17A TIMP2 TJP3 TK1 TKT TLE5 TLR1 TLR2 TM7SF2 TMED3 TMEFF1 TMEM109 TMEM115 TMEM131L TMEM158 TMEM184B TMEM59 TMF1 TMOD1 TMPRSS2 TMSB10 TMT1A TMX4 TNC TNFAIP3 TNFAIP6 TNFRSF10B TNFRSF25 TNFRSF4 TNK1 TNK2 TNNI2 TNPO2 TOGARAM1 TOM1 TOMM34 TONSL TOP2A TOPORS TOX4 TP53 TP53I3 TPBG TPD52L2 TPST1 TPT1 TPX2 TRAF3 TRAIP TRAK1 TREX1 TRIL TRIM13 TRIM22 TRIM28 TRIM33 TRIO TRIP10 TRIP13 TSC22D3 TSG101 TSPAN3 TSPAN31 TSPAN6 TSPO TST TTC22 TTC3 TTC39A TTC9 TUBB TUBB3 TUBG1 TULP2 TXNIP TXNL1 TXNL4A TXNRD1 TYMP TYR TYRO3 UBAP2L UBE2C UBE2D2 UBE2E1 UBE2G1 UBE2G2 UBE2J1 UBE2L6 UBE2M UBE2N UBE2S UBE3B UBE4A UBL3 UBN1 UBQLN2 UBXN8 UCK2 UFL1 UGP2 ULK1 UNC119 UNC13B UPF3A UPK1A UQCRC1 UQCRC2 UQCRFS1 UQCRQ USP13 USP9Y UTP14C UTRN UVRAG VAMP8 VASP VAT1 VCAN VDAC1 VDAC2 VEGFA VHL VILL VPS26A VPS72 VWA5A VWA8 WARS1 WBP4 WDR1 WDR37 WFS1 WIPI2 WNT7A WWC1 XCL2 XPC XPO6 XRCC5 XRCC6 YME1L1 YTHDC1 YWHAH ZBTB1 ZBTB5 ZC3H14 ZDHHC18 ZDHHC3 ZFP36L2 ZFP37 ZFX ZMYM4 ZMYND8 ZNF142 ZNF185 ZNF266 ZNF345 ZNF365 ZNF44 ZNF593 ZNF711 ZNF787 ZNF91 ZNRD2 ZRSR2

Column: 1756-0500-4-471-S5.XLS-sourceBatch660110-Hypopharyngeal_cancer_metastatis_vs_not_Cromer_A_et_al
Caption: In the total of 7**5**  Additional file 5Table S4. 72 differentially expressed gene sets  Click here for file
Genes (528): ABCD1 ABL1 ABRAXAS2 ACAP1 ACP3 ACVR1B ADIRF AFDN AFG3L2 AIF1 AKAP13 AKAP17A ALDH4A1 ALDOA ALDOB ALMS1 ALOX5AP ANKRD1 ANKRD7 ANXA10 ANXA9 APEX2 APOB ARHGAP33 ARHGDIA ARHGDIB ARHGEF17 ARPC2 ASCL1 ASL ATP2B4 ATP5F1A ATP5F1D ATP5PD ATRX ATXN3 ATXN7L1 BAIAP2 BBS9 BCLAF3 BEX4 BHMT BLK BMI1 BMP1 BPGM BRD8 BTBD8 BTN3A3 BUB3 C5orf15 CALCR CAPNS1 CASP8 CAVIN1 CBL CCL23 CCND3 CCNG2 CCPG1 CCR8 CD101 CD164 CD200 CD44 CD46 CD86 CD8B CDC14B CDH15 CDK14 CDK17 CDK2 CDKN2B CEBPZ CELSR1 CEP250 CFI CHMP2A CHRNA5 CHSY1 CLCA2 CLCN6 CLDN9 CLK1 CNN3 COL4A1 COX6B1 CPD CPQ CPT1B CREM CTNNB1 CTRL CUL1 CXCR4 CYP1B1 CYP2A13 CYP2D6 CYP4F2 CYTIP DAPK3 DCAF4 DDB2 DDT DDX27 DDX51 DEK DHH DIO1 DNAJC2 DNASE1L1 DOCK2 DOCK4 DOT1L DPY19L1 DUSP7 DUSP8 DYNC1LI2 DYRK1A DZIP1 EID1 EIF3K EIF4G2 EIF5B ELAVL2 ELF2 ELMO1 EMD EN2 ENC1 EPAS1 ERBB3 ERCC6 ERI3 ESS2 ETV3 EVI5 EVPL FADS1 FAM131B FAM171A1 FAM193A FBLN1 FBXO21 FCGR2B FCHSD2 FEN1 FERMT2 FGA FGF12 FGF7 FGL2 FGR FLAD1 FLNB FLOT1 FLT1 FNTA FOLH1 FST FZD7 GANAB GAP43 GAPDH GATA2 GATM GHRHR GJA4 GJB5 GLI2 GLI3 GNAZ GNS GOLGB1 GOSR2 GPR107 GPSM3 GRIK5 GRM5 GSK3B GSS GSTP1 GTSE1 GUCY2F GYG2 GYS1 H3C10 HAUS3 HCK HDC HECTD4 HESX1 HLTF HNRNPH3 HOXB13 HPCA HSPB3 HYAL1 IBTK IFNA2 IFRD2 IFT25 IKBKB IL15 IL2 IL5RA IMPA2 INPP4A INPP5B INTS1 INVS ISG20L2 ITGA9 ITGAE ITGB3 ITGB4 JRKL JUP KATNB1 KCNG1 KCNH2 KCNJ8 KCNK1 KCNMA1 KCNN1 KIF1A KIF1B KIF1C KIF3A KIFAP3 KL KLF5 KLHL21 KLK10 KNTC1 KRT83 LAD1 LAMC2 LARS2 LCT LDHA LHCGR LIG3 LMAN1 LMNA LSM5 MAGED1 MAGED2 MAN2A2 MAP1LC3B MAP2K2 MAP3K4 MAP3K7 MAP4 MARF1 MARK2 MASP1 MAST1 MAST4 MATN4 MCM3AP MDC1 MEOX2 MERTK MFAP3 MINK1 MMD MMP15 MOCS1 MOG MRPL33 MRPS12 MT3 MTF1 MTHFR MTMR2 MUC3A MYH10 MYH6 MYT1L NBN NCF2 NDN NDUFC1 NDUFS1 NECTIN1 NEK1 NELL2 NEMP1 NEUROG3 NFE2L3 NFIB NGF NMT2 NOS2 NOVA1 NPC2 NPTX2 NR0B2 NR2E1 NR4A2 NSL1 NTN3 NUP210 ODC1 OFD1 ORC2 OXT P2RX4 P2RX6 PAK2 PAMR1 PARG PARP1 PAX3 PCDHA9 PDGFRA PDK3 PDLIM1 PEX11B PEX19 PFKP PGRMC1 PHEX PHKA1 PHLDA2 PIBF1 PIK3CB PKIG PKP1 PLA2G7 PLA2R1 PLAGL1 PLCG1 PLCL2 PLEC PLEKHA6 PLG PLOD2 PLPPR4 PNPLA4 POFUT2 POLA1 PPID PPIE PPP1R3D PPP2R2A PPP4C PPP4R1 PPT1 PRELP PRIM2 PRKG2 PRRC2C PSMD10 PSMD6 PTPN2 PTPRB PTPRC PTPRK PTPRM PTPRZ1 RAB31 RAD51C RALB RALBP1 RAPGEF2 RARB RBM12 RBM39 RBMX RCE1 REEP5 RFC3 RGS1 RGS9 RHOH RIOX2 RNASE4 RND2 RNF167 RNGTT RP2 RPN2 RPS6KA1 RRAS2 RUSC2 RYR1 S1PR1 SACM1L SASH3 SAXO6 SCAMP5 SCARF1 SCCPDH SCRIB SDCBP SDS SEC24B SEC31B SEC62 SECISBP2L SELENOW SEMA6C SENP6 SERINC1 SFN SGPL1 SH3BGRL SH3BP5 SH3GL1 SLC10A1 SLC10A3 SLC16A1 SLC16A5 SLC18A2 SLC25A36 SLC25A6 SLC2A3 SLC6A12 SLC6A6 SMC1A SMTN SNRPB2 SNRPD3 SNX29 SPARCL1 SPG11 SPTBN1 SRP54 SRP72 SRPK2 SSB SST SSTR2 ST3GAL6 ST6GALNAC2 STK17B STMN1 STX16 TACC2 TAF1 TASOR TBC1D9 TBCE TBX10 TBX5 TBXT TCF12 TEAD1 TEC TEF TERF1 TERF2 TFAP2C TFR2 TGFB3 TGFBR1 TIAL1 TICAM1 TIMM17A TIMM17B TM2D1 TMCO1 TMEM109 TMEM123 TMEM268 TMEM63A TMX4 TNFRSF10B TNFRSF21 TNPO3 TNR TOP6BL TOR1A TP53BP1 TPGS2 TRAF5 TRAM1 TRAPPC3 TRIM23 TRIM25 TRIM29 TRIO TRIP11 TRPC1 TSC22D3 TSPAN5 TSPYL4 TTLL12 TUBA4A TUG1 TXK UBE2V2 UBE3C UBXN4 UFL1 UNC13A USO1 USP4 USPL1 VAMP1 VASP VCAM1 VEGFC VEGFD VPS41 VPS52 VSNL1 WDHD1 WNT4 XPO1 XYLT1 ZBED1 ZBTB6 ZBTB7A ZEB1 ZFR ZIC1 ZNF148 ZNF202 ZNF211 ZNF254 ZNF282 ZNF318 ZNF787 ZPBP

Column: 1756-0500-4-471-S5.XLS-sourceBatch660110-Oral_cavity_squamous_cell_carcinoma_metastatis_vs_not_O_Donnell_R_K_et_al
Caption: In the total of 7**5**  Additional file 5Table S4. 72 differentially expressed gene sets  Click here for file
Genes (1808): AAGAB AAR2 ABAT ABCB1 ABCC10 ABCD3 ABCD4 ABCG1 ABHD6 ABL2 ACADL ACAN ACKR3 ACP1 ACSL3 ACSM3 ACTA2 ACTL6A ACTN1 ACTR3 ACTR5 ACTR6 ADAM18 ADAM19 ADAM22 ADAMTS12 ADAMTS13 ADAMTS6 ADAMTS9 ADAMTSL3 ADAP1 ADAT1 ADCK2 ADCY2 ADCY8 ADCYAP1 ADCYAP1R1 ADD1 ADGRG2 ADGRG3 ADGRL3 ADH7 ADIRF ADTRP AFF1 AFF2 AFP AGBL2 AGPAT1 AGRN AGRP AGTPBP1 AGTR1 AHNAK AIPL1 AKAP10 AKAP11 AKAP13 AKAP7 AKAP8L AKTIP ALDH1B1 ALDH3B1 ALDH6A1 ALDH7A1 ALDOB ALPG AMBP AMD1 AMFR AMIGO2 ANGEL1 ANGPT1 ANGPT2 ANK2 ANP32B ANXA1 ANXA7 AP1S1 AP2A2 AP2S1 AP3B1 AP5Z1 APAF1 APBB2 APBB3 APC APC2 APOA2 APOBEC3A APOC4 APOLD1 APOM AQP6 AQP7 AR ARF5 ARHGAP1 ARHGAP33 ARHGAP35 ARHGEF1 ARHGEF11 ARHGEF2 ARHGEF7 ARID3B ARID4B ARL2BP ARL8B ARPC1A ARPC2 ARPC5L ARSF ASB1 ASCL3 ASF1A ASIC1 ASIC3 ASS1 ASXL1 ATF6B ATF7IP ATG10 ATG13 ATMIN ATN1 ATP11A ATP11B ATP13A1 ATP2B4 ATP5F1A ATP5F1E ATP5ME ATP5MF ATP5MG ATP5PB ATP5PF ATP5PO ATP6AP2 ATP6V1C1 ATP6V1D ATRAID ATXN1 ATXN3L AURKA AURKC AVPR1A AZIN1 B4GALT1 B4GALT4 B9D1 BACH1 BAG1 BAHD1 BAIAP2L2 BARD1 BASP1 BAZ2A BBC3 BBIP1 BBLN BBS1 BCAN BCAS2 BCL2 BCO1 BCOR BCORL1 BDH1 BEGAIN BEST1 BHLHE40 BHMT BICC1 BLTP1 BLTP2 BLVRB BLZF1 BMP2 BPIFA1 BRAF BRD3OS BRS3 BTBD1 BTG2 BTG3 BUD31 C11orf16 C2CD3 C2CD5 C4BPA C6 C6orf47 C6orf62 C9orf40 CA1 CA12 CA4 CA5B CA6 CA7 CABP1 CABYR CACFD1 CACNA1A CACNA1F CACNA1G CACNA1I CACNB1 CACNB2 CACNG2 CACNG4 CACYBP CADM1 CADM3 CADPS2 CALD1 CAMKK2 CAMSAP1 CAMSAP2 CAMTA2 CAND1 CAPN9 CAPZA1 CAPZA2 CARD10 CARD14 CASP10 CASP9 CAV1 CBR3 CCDC102B CCDC106 CCDC82 CCDC9 CCDC93 CCKBR CCND1 CCNP CCR10 CCR2 CCR9 CD22 CD300A CD47 CD6 CD83 CD84 CDC14A CDC25A CDC42 CDC42EP3 CDC6 CDCA8 CDH10 CDH15 CDH6 CDH8 CDHR5 CDK14 CDK17 CDK3 CDK5 CDKN2C CEACAM21 CEACAM3 CEACAM7 CEBPG CELA3A CELF1 CELF3 CENPN CENPT CEP164 CEP250 CEP68 CES3 CETP CFAP74 CFHR4 CHAC1 CHAF1B CHD3 CHD7 CHMP5 CHN2 CHPF2 CHRM2 CHRNA10 CHRNE CHST11 CHTOP CHUK CIC CIDEC CIITA CLCF1 CLCN2 CLCN7 CLDN11 CLEC16A CLEC4E CLEC4M CLOCK CLTA CMC2 CMTR1 CNGA1 CNGB1 CNIH4 CNKSR2 CNMD CNN2 CNNM2 CNNM4 CNPY4 CNR1 CNR2 COA3 COBLL1 COL21A1 COL2A1 COL4A1 COL4A2 COL4A3 COL4A4 COPS2 COPS4 COPS6 COPS8 COQ2 COQ6 CORO1B CORO2B COX5A COX5B COX6A1 COX6B1 COX6C COX7A2 COX7B CPA1 CPED1 CPSF6 CPSF7 CPT1A CR1 CRB1 CREM CRH CRHR1 CRIP1 CRKL CRNN CROCC CRYBB3 CRYBG2 CSH1 CSH2 CSHL1 CSN2 CSNK1D CSPP1 CSTB CTDSP1 CTDSP2 CTF1 CTNNA3 CTNS CTSA CTSB CTTN CUBN CUL4B CUL7 CYB561 CYB5R2 CYB5R4 CYLC2 CYP11B1 CYP17A1 CYP1B1 CYP21A2 CYP2A6 CYP2A7 CYP2C19 CYRIA CYTH1 DALRD3 DAPK1 DBI DCAF11 DCAF4 DCBLD2 DCHS2 DCLK2 DCT DCUN1D4 DCX DDB1 DDO DDT DDX1 DDX3X DECR1 DENND2A DENND6B DEPP1 DHCR24 DHFR DHRS11 DHRS12 DHX29 DIDO1 DKC1 DLC1 DLD DLG1 DLG2 DLG3 DLG5 DLGAP4 DMAC2 DMAC2L DMD DMWD DMXL2 DNAH3 DNAI2 DNAJB12 DNAJC8 DNAJC9 DNASE1 DNMT3L DNPH1 DOC2B DOCK5 DPF3 DPM3 DRC11 DRD5 DRG2 DST DTL DTNA DUOX2 DUSP21 DUSP8 DUSP9 DUT DXO DYNLL1 DYNLT1 DYNLT3 DYRK1A DYSF E2F4 E2F8 ECE2 ECT2 EDA EDDM3A EDF1 EDRF1 EEF1AKMT3 EEF1E1 EFNA5 EFR3B EGR1 EHD2 EHHADH EIF1AY EIF3J EIF3K EIF4B EIF4E EIPR1 ELAPOR1 ELK1 ELOB EMC7 EML2 EMP2 ENC1 ENDOG ENGASE ENSA ENTREP1 ENTREP3 EPAS1 EPB42 EPHB1 EPOR EPPIN EPS8L3 ERAP1 ERBB3 ERBB4 ERC1 ERICH1 ERP29 ERP44 ESS2 ETFA ETNPPL ETV1 EWSR1 EXD3 EZH2 F2 F2RL1 F2RL3 F5 FAAP100 FADS3 FAIM FAM117A FAM120A FAM13A FAM222B FAM53C FAM90A1 FAP FARP2 FARS2 FAT1 FBL FBXL12 FBXL18 FBXL6 FBXL8 FBXO5 FCAR FCGR1A FCGR2C FDFT1 FDPS FEV FEZ2 FGF1 FGF14 FGF3 FGF4 FGFR1 FGFR2 FHL2 FHOD1 FIG4 FKBP6 FKRP FLNA FMO2 FNDC11 FNDC3A FOLH1 FOLR1 FOS FOXA2 FOXC2 FOXJ3 FOXN3 FPR3 FRMD4B FRS3 FRY FRYL FSD1 FSHR FSTL3 FZD4 FZD8 G3BP1 GABBR2 GABRB3 GAD2 GADD45B GALNT2 GALNT8 GANAB GARRE1 GATA2 GATAD1 GCC1 GCLM GDF3 GEMIN7 GFER GFRA4 GGA3 GGCX GGT1 GINS3 GIT2 GJC1 GLG1 GLIPR1 GLP1R GLRX3 GLS GLUD2 GLYR1 GML GMNN GNAI3 GNAO1 GNAS GNAT1 GNAT2 GNB3 GNG3 GOLGA7 GOLPH3L GON4L GP1BA GPATCH2L GPATCH8 GPD1 GPHN GPR12 GPR137 GPR153 GPR20 GPR31 GPR4 GPR68 GPRASP1 GPX2 GRIA3 GRIN2C GRIN2D GRK6 GRM6 GRM8 GRN GRSF1 GRTP1 GSE1 GSG1 GSTO1 GUCA1A GUK1 H1-0 H2AX H2AZ1 H2BC5 H3C10 HABP2 HAND1 HAP1 HAT1 HAUS5 HBE1 HBQ1 HCCS HCFC1 HCFC2 HDAC1 HDAC2 HDAC5 HDGFL3 HDLBP HEATR1 HEBP2 HECW1 HELZ HEMK1 HFE HGF HGH1 HIGD1A HIP1 HIPK3 HIVEP2 HLF HMGN2 HMGN5 HMGXB3 HMX1 HNRNPA0 HNRNPA3 HNRNPC HNRNPH1 HNRNPK HNRNPU HOXC11 HOXC8 HOXD1 HOXD12 HPSE2 HRH4 HS3ST3B1 HSD17B11 HSF1 HSF2BP HSP90B1 HTR4 HYAL4 ICOSLG IDH1 IDH3A IDS IDUA IFNA10 IFNA14 IFNA16 IFNA4 IFNA5 IFRD1 IFT25 IFT27 IFT52 IFT54 IFT74 IGF1R IGFALS IGFBP6 IGFBP7 IGHMBP2 IKBKE IKZF1 IL11 IL18BP IL1R2 IL2RA IL5 IMP3 ING1 ING2 INHBB INO80B INPP4A INPP5D INSL3 INSL5 INSRR INTS7 INVS IPO5 IPO8 IQCK IRS2 ISG20 ISOC1 ITGA10 ITGA8 ITGA9 ITGAM ITGB1BP1 ITGB3 ITIH2 ITIH5 ITPK1 ITPR2 ITSN1 JAG2 JAK3 JPH2 JRK JUN KALRN KAT2A KAT6B KATNIP KAZALD1 KCNC3 KCNG1 KCNH4 KCNJ15 KCNJ5 KCNK12 KCNMA1 KCNMB1 KCNQ2 KCNV1 KDELR3 KDM2A KDM4A KDM4B KDM6A KDM6B KHDRBS2 KHK KIAA0586 KIAA1614 KIF3A KIF5A KIR2DL1 KIR2DL3 KLF10 KLF12 KLF6 KLF7 KLF9 KLHL20 KLHL22 KLHL25 KLK2 KLK3 KLKB1 KLRG1 KMT2A KPLCE KRT13 KRT85 KSR1 L3MBTL1 LAMA2 LAMA4 LAMC1 LAMP1 LAMP2 LAMP3 LAMTOR5 LANCL1 LAPTM4A LAPTM4B LARGE1 LDLR LENEP LEP LEPR LEPROT LGALS14 LGALS4 LGALS8 LGI2 LIF LILRA6 LILRB5 LIM2 LIPA LLPH LMNB1 LMO3 LONP2 LPL LRCH4 LRIG2 LRP6 LRP8 LRRC1 LRRC23 LRRFIP1 LRRN2 LRRN3 LSG1 LSM3 LSM5 LYRM9 LYST MADCAM1 MAGEC1 MAGED2 MAL MALL MAP1A MAP2K2 MAP2K6 MAP3K10 MAP3K11 MAPK10 MAPK13 MAPK1IP1L MAPK3 MAPK8 MAPK8IP1 MAPK8IP3 MAPK9 MARCKS MAS1 MASP1 MAX MBD2 MBD5 MBNL2 MC1R MC2R MCF2L MCM3AP MCM5 MCM6 MCUR1 MEAK7 MED25 MED27 MED7 MEN1 MEP1B MEST MFAP3L MFN1 MFN2 MGRN1 MIIP MINDY3 MIS12 MKNK2 MKS1 MLANA MLH3 MLLT10 MMP13 MMP14 MMP16 MMP19 MMP25 MMS19 MMUT MNMIP1 MOAP1 MOGAT2 MOGS MORC2 MORC3 MOSPD2 MPHOSPH9 MPL MPO MPP2 MPP3 MPZL1 MRC2 MREG MRM1 MRPL23 MRPL42 MRPL52 MRPL9 MRPS11 MRPS18C MRPS34 MRTFA MS4A1 MS4A2 MS4A5 MSH4 MSL2 MSR1 MTERF1 MTF2 MTMR3 MTO1 MTOR MTSS2 MUC1 MUC3A MUC4 MUC5B MXD4 MXRA7 MYCBP MYCN MYL6 MYL7 MYNN MYO15B MYO1B MYO5C MYO7A MYO9B MYOF MYT1L MZF1 MZT2A N4BP2L1 NAA11 NAAA NAB1 NADK NARS1 NBEA NCAM2 NCBP3 NCDN NCKAP1 NCLN NCOA2 NCOA4 NCR1 NCR2 NDST2 NDUFA1 NDUFA3 NDUFA5 NDUFA6 NDUFAB1 NDUFB1 NDUFB8 NECTIN1 NEDD4L NEK2 NEMP1 NEU1 NEUROD4 NEUROD6 NF1 NF2 NFASC NFATC3 NFE2 NFE2L3 NFIL3 NFKBIB NFS1 NFX1 NFYA NGLY1 NIPAL2 NLRP1 NLRP3 NME5 NME6 NMRK1 NMT1 NMT2 NNAT NOD1 NOL10 NOLC1 NOP16 NOP56 NOS1 NOTCH2 NOTCH4 NPHP4 NPLOC4 NPRL2 NPY1R NPY2R NPY5R NQO1 NR2F2 NR2F6 NR4A1 NR4A3 NR5A2 NR6A1 NRDE2 NRG1 NRP2 NRXN1 NSDHL NT5DC3 NTRK2 NTRK3 NTSR1 NUCKS1 NUDCD3 NUDT1 NUDT4 NUDT7 NUFIP1 NUP42 NUP50 NUSAP1 NXPH3 OAZ2 OCRL OGA OGFOD2 OGFOD3 OGT OLR1 ONECUT1 OPHN1 OPRK1 OPRL1 OPRM1 OR12D2 OR2B2 OR2C1 OR2H2 OR2J3 OR52A1 OR5I1 OR7A5 ORC4 ORC5 OSBP OSBPL10 OSBPL1A OSBPL3 OSBPL7 OSER1 OSGIN2 OTUD3 OTULINL OXTR P2RX6 P4HA2 PAGE4 PAH PAK4 PAK6 PAPPA2 PARD6A PARM1 PARP2 PATZ1 PAWR PAX2 PBK PCDH17 PCDH7 PCDHA6 PCDHB1 PCDHB11 PCDHB6 PCDHGA1 PCDHGA10 PCDHGB5 PCDHGC3 PCIF1 PCLO PCM1 PDCD10 PDCD2 PDCD5 PDE10A PDE12 PDE3B PDE4A PDE4B PDE4D PDE6A PDE8B PDE9A PDGFRB PDHB PDIA3 PDIA5 PDLIM7 PDPR PDS5B PEBP1 PEF1 PEG10 PER1 PEX16 PEX5L PFKFB2 PGC PGK1 PGLYRP1 PGP PGPEP1 PHAF1 PHF10 PHF7 PHF8 PHIP PHTF1 PI4K2A PI4KA PIGO PIGR PIK3C2G PIK3C3 PIK3CB PIK3CD PIK3R5 PINK1 PIP5K1B PITX1 PKD1 PKLR PLA2G15 PLA2G1B PLA2G5 PLA2G6 PLAAT2 PLAC1 PLAC8 PLAG1 PLCB1 PLCB2 PLCB4 PLCG2 PLCL2 PLEKHB1 PLGRKT PLK4 PLOD3 PLP2 PLPPR4 PMP2 PMPCB PODXL2 POFUT2 POLDIP3 POLE3 POLG POLR2A POLR2I POLR3D PORCN POU4F1 POU4F3 PPCS PPFIA1 PPIH PPIP5K1 PPP1CB PPP1R26 PPP1R2C PPP2R5A PPP5C PPP6C PPP6R1 PPP6R3 PRC1 PRDM11 PRDM2 PRDM5 PRDX2 PRDX6 PRG2 PRG3 PRIM1 PRKAB2 PRKCA PRKG2 PRKN PROP1 PROS1 PRPF18 PRPF4 PRPH PRPS1L1 PRR14L PRRC2A PRRG3 PRSS3 PRTN3 PRY PSG1 PSG2 PSG3 PSG6 PSMA1 PSMA2 PSMA4 PSMA5 PSMA6 PSMB2 PSMC2 PSMC4 PSMD2 PSMD6 PSMD8 PSME2 PTCH2 PTEN PTGER3 PTP4A1 PTPN1 PTPN11 PTPN14 PTPN2 PTPRH PTPRT PVR PWP1 PXN PYY PZP QTGAL RAB11A RAB1B RAB27B RAB2A RAB30 RAB3GAP2 RAB5A RAB5IF RAB6B RACK1 RAD1 RAD17 RAD23B RAD51D RAD52 RAI1 RAI14 RALB RALGAPB RALGDS RALGPS1 RANBP6 RAPGEF1 RAPGEF3 RARA RARB RASA2 RASGRF1 RASSF7 RBBP4 RBFA RBFOX2 RBM12B RBM15 RBM34 RBM48 RBP1 RBP3 RBP4 RBX1 RCAN1 RCHY1 RCN2 RECQL5 REG3A RFC4 RFPL3 RFX2 RGR RGS12 RGS16 RGS7 RHAG RHOD RHOT1 RIBC2 RIN3 RIPK2 RIPOR1 RIPOR2 RITA1 RLBP1 RLIG1 RMI1 RMND5A RNASEH2B RNF123 RNF138 RNF141 RNF216 RNGTT RNMT ROBO1 ROBO3 ROBO4 RPF1 RPH3AL RPL35A RPL37A RPS14 RPS17 RPS6KA6 RPS9 RRBP1 RREB1 RRM1 RRM2 RRP1 RRP1B RSL1D1 RTCA RTEL1 RTF1 RUBCN RUNX1 RUNX2 RWDD1 RXRG RYBP RYR3 S1PR2 S1PR5 SAP30 SAPCD1 SAR1B SBNO2 SCAMP1 SCAMP4 SCAPER SCARB2 SCG5 SCP2 SDC2 SDS SEC31B SEC61A2 SEMA3A SEMA3C SEMA4G SEMA5A SEPHS1 SEPHS2 SERBP1 SERINC3 SERPINB1 SERPINE1 SERPINF2 SERPINI2 SETBP1 SETDB1 SEZ6L SF1 SF3B1 SF3B5 SFI1 SFTPC SGF29 SGK2 SGPP1 SGSM2 SH2B1 SH2B3 SH2D3C SH3GL3 SH3PXD2A SH3TC1 SHANK2 SHB SIAH1 SIGLEC5 SIGLEC6 SIGMAR1 SIK3 SIKE1 SIN3B SIRPA SIRT3 SIX3 SKIC2 SLBP SLC10A2 SLC11A1 SLC12A3 SLC12A9 SLC16A2 SLC16A3 SLC16A5 SLC17A9 SLC1A7 SLC22A2 SLC23A2 SLC24A1 SLC25A30 SLC25A37 SLC26A1 SLC26A2 SLC27A2 SLC28A2 SLC29A1 SLC29A3 SLC2A5 SLC2A8 SLC30A10 SLC30A3 SLC34A1 SLC35A2 SLC35E3 SLC35F2 SLC38A10 SLC38A3 SLC38A7 SLC39A9 SLC41A3 SLC43A1 SLC5A2 SLC5A3 SLC5A7 SLC6A12 SLC7A4 SLC7A6 SLC7A9 SLC8A1 SLC9D1 SLCO1A2 SLCO2B1 SLIT2 SLITRK3 SMAD6 SMAD7 SMARCA5 SMARCC2 SMCP SMG7 SMU1 SNAP25 SNAP91 SNAPC4 SNRNP27 SNRPA1 SNRPD1 SNRPD3 SNRPE SNRPG SNTB2 SNX1 SNX13 SNX27 SOCS3 SORL1 SOS2 SOX10 SOX2 SP140 SPAG11A SPAST SPATA2 SPATA7 SPEG SPG7 SPINT2 SPON1 SPP1 SPP2 SPRY4 SPSB1 SPTBN5 SQOR SQSTM1 SRCAP SRD5A2 SRGAP3 SRPK2 SRSF3 SRSF7 SS18L2 SSBP1 SSH1 SSX2IP ST14 STARD13 STARD7 STAT4 STC2 STK11 STK17B STK24 STK3 STMN4 STOML1 STRADA STX6 STYK1 SUGP2 SULT1B1 SULT1C2 SULT4A1 SUMO1 SUMO2 SUPT20H SUPT3H SUPT4H1 SUPT6H SYDE1 SYNGR4 SYPL1 SYT1 SYT11 SYTL2 SZT2 TAAR2 TACR1 TAF1 TAF5 TAF6L TAF9B TAGLN3 TARBP2 TAS2R16 TAS2R9 TBC1D5 TBC1D9B TBCB TBR1 TBX6 TBXA2R TCF25 TCF7L1 TCF7L2 TCP1 TCP10L TCP11 TCTA TDRD1 TDRKH TECPR2 TENT4A TESK2 TESMIN TEX13B TEX28 TF TFCP2L1 TFPI TFR2 TGM1 TGM3 TGOLN2 THADA THBS1 THBS3 THOC6 THSD4 TIAM2 TIGD6 TIMCC TIMM17A TIMM44 TIMM8B TIMP3 TIPARP TIPIN TJAP1 TJP2 TKTL1 TLE1 TLE4 TLL2 TM9SF4 TMA7 TMCC2 TMEM120B TMEM131L TMEM143 TMEM144 TMEM147 TMEM151B TMEM161A TMEM184C TMEM230 TMEM259 TMEM260 TMEM70 TMEM80 TMEM94 TMF1 TMLHE TMPO TMPRSS11D TMPRSS5 TMUB2 TNC TNFRSF11A TNFRSF25 TNFSF11 TNK2 TNKS TNR TNS2 TOP3A TP63 TPD52 TPM1 TPP1 TPP2 TRA TRA2B TRAF2 TRAM1 TRAM2 TRAPPC3 TRAPPC9 TRD TREM2 TREML2 TREX1 TRIM10 TRIM2 TRIM26 TRIM3 TRIM49 TRIM9 TRIO TRMT2B TRMT5 TRO TRPC1 TRRAP TSC22D2 TSC22D3 TSN TSPO TSR3 TTC17 TTC28 TTC3 TTC39A TTC4 TTC9 TTLL4 TTLL5 TUBG2 TULP2 TUSC3 TUT4 TXK TXN TXNL1 TXNL4A TXNRD3 TYR TYRP1 U2AF1 UBA3 UBC UBE2D1 UBE2E1 UBE3A UBR2 UBR5 UMPS UNC5B UNC5C UNG UQCRC2 UQCRH UQCRQ URM1 USH1C USP1 USP5 UTP18 UXT VAMP5 VASH2 VAT1 VBP1 VCX2 VDAC2 VDAC3 VPS11 VPS13D VPS26A VPS33B VPS37A VPS37C VPS41 VPS4B VRK2 VRK3 VSNL1 VWA7 VWA8 WDR19 WDR48 WDR55 WDR73 WDTC1 WFDC8 WFS1 WHR1 WNK1 WNT6 WSB1 WSB2 WSCD2 WTAP WWP2 XPA YIPF5 YTHDF2 YWHAQ ZBBX ZBED8 ZBTB43 ZBTB7A ZBTB7C ZC3H7B ZCCHC14 ZER1 ZFAND3 ZFAND6 ZFHX2 ZFHX3 ZFHX4 ZFP37 ZFTRAF1 ZIC3 ZIM2 ZMYM1 ZMYM3 ZMYND10 ZMYND8 ZNF14 ZNF154 ZNF177 ZNF211 ZNF222 ZNF234 ZNF274 ZNF281 ZNF331 ZNF337 ZNF415 ZNF419 ZNF440 ZNF510 ZNF536 ZNF573 ZNF576 ZNF586 ZNF7 ZNF747 ZNF770 ZNF771 ZNF79 ZNF8 ZNF835 ZPBP ZRSR2 ZSCAN18 ZWINT ZZZ3

Column: 1756-0500-4-471-S5.XLS-sourceBatch660110-CML_drug_responsive_vs_not_Crossman_L_C_et_al
Caption: In the total of 7**5**  Additional file 5Table S4. 72 differentially expressed gene sets  Click here for file
Genes (299): ABCC1 ABCC3 ABCC9 ACAA1 ACO2 ADA ADAM20 ADCY3 ADH1A ADORA2B ADRM1 ALOX5 ANXA11 ANXA9 AOC3 APOM ARAP2 ARFIP2 ASAP2 ATG12 ATP8B3 AXL BBS9 BCL2L11 BCR BDKRB2 BLMH BNIP3 BRD2 BRINP2 BTBD2 BTD BTNL3 CACNA2D2 CALD1 CALR CAV2 CCDC144A CCNF CCNO CD19 CD46 CD69 CD79A CDC14B CEL CENPB CENPI CEP170 CHMP1A CLCN3 CLCN4 CLIP2 CLU CNOT8 COCH COL6A3 CPM CRABP1 CRH CTNS CTSA CTSS CTTN CXCL2 CXCL3 CXCR5 CYP2C8 CYP4F2 DAAM2 DCLK1 DCTD DDB2 DEAF1 DGKG DHCR24 DHRS1 DOCK1 DST DTX4 DUSP3 EEF2 EFHD1 EFNB2 EHMT2 ELOVL5 EPB41L2 EPHB4 ESR1 ETS2 EXOC6B EXT2 F13A1 FADS1 FASLG FASN FBP1 FKBP9 FLAD1 FLT3 FSHR GABARAPL2 GATA2 GM2A GNA15 GNAT2 GNAZ GP1BA GP9 GPC4 GPX4 GUCA2A HDC HGD HHEX HMG20B HNF4G HPGD HSP90AB1 HSPB1 HTR2A HTRA1 HUWE1 IAPP IL4 IL7 ITGA2B KAT6A KLF4 KLF9 KLK2 KMO KYNU LAMP2 LASP1 LBR LCP1 LOXL1 LUZP1 MAGEA8 MAGEB4 MAGED2 MAST4 MC2R MDK ME2 MEST MGAM MGLL MMD MNDA MPDZ MS4A1 MSL1 MSX1 MT2A MTA1 MTHFS MYL12A MYL9 MYLK NALF2 NAP1L3 NCF4 NCR3 NECTIN2 NNAT NPIPB15 NRGN NT5C2 NTRK1 NTRK2 NUCB1 OBSL1 OCEL1 ODC1 OPRM1 OSBPL2 P2RX5 PAFAH1B2 PARVB PAWR PCSK6 PDE4D PDLIM1 PFKP PGR PIAS3 PIK3CD PIK3R3 PITRM1 PKNOX1 PKP1 PLA2R1 PLIN2 PLK2 PLXND1 POLR2E POU2AF1 POU4F1 PPAT PPID PPT2 PRKCA PRKD3 PSD3 PSG1 PSG11 PSG9 PTGIR PTGS1 PTHLH PTK2 PTPN7 PTPRD PTPRF PTPRJ PTPRM PURA PXDN RAB27B RAP2A RBFOX2 REPS1 RET RETREG1 RFTN1 RHOBTB1 RIPK2 RNF5 RNF8 SAFB SALL1 SBSPON SCRG1 SDC3 SDC4 SEC22B SELENOW SEMA4D SERBP1 SIAH2 SLC10A3 SLC26A4 SLC28A1 SLC35D2 SLC4A2 SLC6A2 SLC7A5 SLC7A8 SLCO1A2 SMAD1 SMARCC1 SMARCD3 SMTN SNPH SNTB2 SOCS1 SOCS6 SORBS2 SPAG6 SPARC SPICE1 SPON1 SQSTM1 SRR STX1A SYNCRIP TCL1A THBS1 TIMM8A TLE5 TM4SF5 TM9SF2 TMED3 TMEFF1 TNFRSF17 TNKS TOM1L1 TPM4 TRD TRIM10 TRIM37 TSPAN4 TUFM TXN2 TXNDC9 TYRO3 UGT2B15 USP13 VAMP5 VAV2 VEGFC WSB1 XPNPEP1 ZC2HC1A ZDHHC17 ZKSCAN3 ZNF273
